Gene lists read by software from the paper's tables and supplementary files (Rummagene). Names were converted to human gene symbols, whatever the organism studied; row order is not kept.

Genes (28): BACH2 BICC1 CADPS2 CCDC82 CGN CLPB DLK1 EVX2 FOLR1 HOXD1 HOXD10 HOXD4 HOXD8 HOXD9 INHBA INPPL1 KCNAB1 MAML2 NRG3 PHOX2A PI4KB PSMB4 RFX5 SNX27 SUPT3H THADA TUFT1 ZFP36L2
Column: evr075.nxml--Genes
Caption: and tested using the three codeml model comparisons described above. Results are summarized in **table 2**  Summary of Codeml ResultsBACH2BICC1CADPS2CCDC82CGNCLPBDLK1DRYK1AEVX2FOLR1HOXD1HOXD4HOXD8HOXD9HOXD10INHBAINPPL1KCNAB1MAML2NRG3PHOX2API4KBPSMB4RFX5SNX27SUPT3HTHADATUFT1ZFP36L2

Paper: PMC3163466
